Paper: PMC11080007
Source: Rummagene, which extracts columns of genes from supplementary tables. Genes are given as human symbols even where the study used another organism, and not in the table's order.

Column: ao4c03076_si_001.pdf-2-Ref
Genes (7): RPS13, RPS15, RPS16, RPS17, RPS18, RPS19, RPS20

Column: ao4c03076_si_001.pdf-3-S21
Genes (7): FAU, HTR1E, RPS23, RPS24, RPS25, RPS27, RPS29
